Gene lists read by software from the paper's tables and supplementary files (Rummagene). Names were converted to human gene symbols, whatever the organism studied; row order is not kept.

Genes (18): CCL22, COL8A1, CORIN, CPXM2, CXCL14, DIRAS3, DKK3, FBLN5, IGF2, ITGBL1, LEPR, LTBP2, MOXD1, OMD, SAA2, SOD3, TIMP3, TWIST2
Column: pone.0291724.s002.docx-0-Genes_Downregulated_in_Symptomatic_Males_Compared_to_Asymptomatic_Males
Caption: Genes downregulated in symptomatic males compared to asymptomatic males.(DOCX)  Click here for additional data file

Genes (8): CCR7, DCLK1, ERAP2, F3, LAMA2, PVRIG, SPOCK2, WFDC2
Column: pone.0291724.s003.docx-0-Genes_Upregulated_in_Symptomatic_Females_Compared_to_Asymptomatic_Females
Caption: Genes upregulated in symptomatic females compared to asymptomatic females.(DOCX)  Click here for additional data file

Genes (6): GNLY, GUCY1A1, IL10, PLK2, TDO2, VNN1
Column: pone.0291724.s001.docx-0-Genes_Upregulated_in_Symptomatic_Males_Compared_to_Asymptomatic_Males
Caption: **S1**  Genes upregulated in symptomatic males compared to asymptomatic males.(DOCX)  Click here for additional data file

Genes (9): ADCYAP1, C3orf70, DAPK2, H3C2, H3C3, IBSP, MMP13, SQLE, STAP1
Column: pone.0291724.s004.docx-0-Genes_Downregulated_in_Symptomatic_Females_Compared_to_Asymptomatic_Females
Caption: S1–**S4**  Genes downregulated in symptomatic females compared to asymptomatic females.(DOCX)  Click here for additional data file

Genes (14): ABI3BP, C3, CADM3, CCN2, CHIT1, CHRDL2, CPZ, ERAP2, FOLR2, LRRC15, SIGLEC1, SIK1, SLC18A2, SOD3
Column: pone.0291724.s005.docx-0-Genes_Upregulated_in_Symptomatic_Females_Compared_to_Symptomatic_Males
Caption: **S5**  Genes upregulated in symptomatic females compared to symptomatic males.(DOCX)  Click here for additional data file

Genes (8): H2AC4, H3C12, IL1B, LRRK2, PDPN, PGD, PGM2, VNN1
Column: pone.0291724.s006.docx-0-Genes_Downregulated_in_Symptomatic_Females_Compared_to_Symptomatic_Males
Caption: Genes downregulated in symptomatic females compared to symptomatic males.(DOCX)  Click here for additional data file

Genes (6): CCL22, COL9A3, CPE, FOXQ1, SDC4, SERPINE1
Column: pone.0291724.s008.docx-0-Genes_Downregulated_in_Asymptomatic_Females_Compared_to_Asymptomatic_Males
Caption: S5–**S8**  Genes downregulated in asymptomatic females compared to asymptomatic males.(DOCX)  Click here for additional data file

Paper: PMC10513205
